Paper: PMC4433225
Gene lists read by software from the paper's tables and supplementary files (Rummagene). Names were converted to human gene symbols, whatever the organism studied; row order is not kept.

Column: pone.0126022.s002.doc-1-Symbol
Caption: genes (CCL2, CCR2, CXCL10, IL10RB, IL17B, and IL17R) that were significantly associated with OS (**S1 Table**)  Six cytokines/receptors gene associated significantly with overall survival (OS).(DOC)  Click here for additional data file
Genes (6): CCR2, CXCL10, IL17RA, IL10RB, IL17B, CCL2
